Paper: PMC5564585
Source: Rummagene, which extracts columns of genes from supplementary tables. Genes are given as human symbols even where the study used another organism, and not in the table's order.

Column: oncotarget-08-47547.nxml--Gene
Caption: 10 somatic mutations in the three pairs of synchronous pulmonary and uterine leiomyomata (Table **2**)  Single nucleotide variants and short insertion /deletions of three pairs of synchronous uterine and lung leiomyomas identified using a comprehensive cancer panel containing 409 cancer-related exonsATMBCL11BDNMT3AFANCD2HCAR1LRP1BMSH6MYH11NTRK3SYNE1
Genes (10): LRP1B, HCAR1, ATM, DNMT3A, MSH6, NTRK3, BCL11B, FANCD2, MYH11, SYNE1
